Paper: PMC8964981
Source: Rummagene, which extracts columns of genes from supplementary tables. Genes are given as human symbols even where the study used another organism, and not in the table's order.

Column: DataSheet_3.csv--Antibody
Caption: Click here for additional data file
Genes (22): CCR6, KLRB1, NCAM1, CCR7, CD40LG, CD28, CX3CR1, CD8A, CCR4, IL10, PECAM1, CD69, CXCR5, LAG3, CD27, IL4, CD4, TNF, IL17A, CD14, CXCR3, SELL
